Paper: PMC4152599
Source: Rummagene, which extracts columns of genes from supplementary tables. Genes are given as human symbols even where the study used another organism, and not in the table's order.

Column: 12885_2014_Article_4791.nxml--Symbol
Caption: Out of 84 genes related to the hypoxia signalling pathway, **1**  mRNA expression profiles of hypoxia-related genes in MDA-MB-231 wt, EV and dnHIF cellsMDA-MB-231 wtADMANGPTL4BHLHE40CASP1HIF-1αHIF-3αIPCEF1LCTLEPMT3SLC2A4
Genes (9): SLC2A4 ANGPTL4 ADM CASP1 LCT IPCEF1 BHLHE40 MT3 LEP
